Paper: PMC5598015
Gene lists read by software from the paper's tables and supplementary files (Rummagene). Names were converted to human gene symbols, whatever the organism studied; row order is not kept.

Column: 13059_2017_1286_MOESM9_ESM.xlsx-gwa-sqtls_txt-Reported_genes; 13059_2017_1286_MOESM9_ESM.xlsx-gwa-sqtls_txt-Reported_gene_Ids
Caption: genes. Overall we have identified eQTL (nominal P < 1.0e-05) at 60 of the 2**9**  Annotation of heart-related GWA SNPs with trQTLs. The table contains heart GWA loci annotated with trQTL information. The columns are: Proxy SNP identifier, GWA SNP identifier, GWA trait, Pubmed ID reporting the GWA study, GWA P value, gene symbols of the reported candidate genes, Distance between proxy and GWA SNP, RSquared and DPrime between proxy and GWA SNP, trQTL gene identifier, sQTLseeker test statistic (F), trQTL P value, the identifiers of the two most abundant isoforms of the trQTL gene, gene symbol of the trQTL gene, and identifiers of the reported candidate genes from the literature. (XLSX 62 kb)
Genes (6): ANKRD9, SIN3A, HSP90B1, PPP1CC, TCEA3, ATP2A2

Column: 13059_2017_1286_MOESM9_ESM.xlsx-gwa-sqtls_txt-Gene_symbol
Genes (9): ARPC3, UQCC6, HSP90B1, HLA-B, MAN2C1, ATP5MC1, ULK3, TCEA3, ANKRD9

Column: 13059_2017_1286_MOESM5_ESM.xlsx-Sheet1-Unnamed_0
Caption: of DCM patients, we studied the presence of DCM/donor specific cis eQTL (Additional file **5**)  DCM and donor specific eQTLs. The table lists significant DCM and donor-specific eQTLs, including information on the gene symbol, identifier of the SNP, group-specific (DCM or control) estimates of the genotype effect, along with the higher and lower bound of the 95% confidence interval and P values for the estimated effect being different from zero. In addition, the F statistic, P value and Benjamini–Hochberg adjusted P value of the nested linear model are reported. The column Specific indicates whether the eQTL was specific for DCM (cases.only) or donors (controls.only) according to the definition in the “Methods” section. (XLSX 103 kb)
Genes (137): PARP14, ABHD17B, IDI2, VIT, KPNA5, PPP4R1, ATP2C2, VEGFB, ZFYVE26, ZNF98, SNX20, THEM5, MPHOSPH6, FOXRED1, SPPL2B, ITGB1BP1, TJP2, RXYLT1, TMEM231, RPAP2, POMK, PAIP2, SGIP1, TXLNB, QRSL1, GUF1, BMPR1B, PRKD3, CEP68, HERC2, SPAG1, JRKL, DHRS4, DAPK1, DZIP1, HPCAL4, FIP1L1, ADCY4, MCFD2, NOS1AP, GPC6, C4A, NAAA, FBXW10B, PCGF3, LRRC37A2, SAFB2, ACHE, ADGRD1, EEF1AKMT3, CFAP44, ARL16, RBM27, LRRC37A, BCAS2, PRRG4, EMP1, ESRRA, HLA-DPA1, RIPOR2, ERLIN2, DTD2, DNAI7, RASGRP1, EHMT2, KIF21B, ENOX1, MTNAP1, DDX11, ECI2, CARS2, CZIB, MED7, PRPF18, NOD1, ZNF165, RPL39L, HFE, CENPA, DEPDC5, RELN, YBEY, ENPP5, AP3B2, ADAT1, FGFR1OP2, KCTD20, TBC1D2, TRMT112, ZNF419, ADD2, JUND, ESRRG, IRF1, EPHA4, RIMKLA, PPP2R3C, DSTYK, MORN2, ACIN1, RPS6KC1, IRX4, RNF149, RAN, ARL17A, ATG10, SAFB, DENND4A, VAMP1, CCDC158, ZNF415, PARS2, C1QTNF4, MRC1, GXYLT2, ABCC2, MYH15, SLC18A2, TXNRD2, HLA-DQA2, TMEM18, DUOX1, CRTAC1, CHRNE, ARV1, SPA17, PGBD4, ATPSCKMT, RNASE1, ZNF133, ZDHHC7, ACVR1C, HSPB8, ADORA2B, HS1BP3, EXOC3, SLC25A23

Column: 13059_2017_Article_1286.nxml--Unnamed_0
Caption: and 3. The top 20 most up- and down-regulated genes are shown in Table **1**  Differentially expressed genes with greatest absolute log fold changesGene symbolNPPANPPBTBX20MYLK3CLIC5TRIM44MAVSNPR3SMCR8JAK2TUBA3DGADD45BDLK1TUBA3EGADD45GRASD1MYL7FOSMYH6DHRS7C
Genes (20): MYLK3, JAK2, FOS, MYL7, NPR3, MAVS, GADD45B, DLK1, NPPA, TUBA3D, TBX20, TUBA3E, GADD45G, NPPB, MYH6, SMCR8, CLIC5, DHRS7C, RASD1, TRIM44

Column: 13059_2017_1286_MOESM8_ESM.xlsx-gwa-eqtls_txt-Reported_genes
Caption: from the GWA literature [55] and annotated these with our QTL results (Additional file **8**)  Annotation of heart-related GWA SNPs with eQTLs. The table contains heart GWA loci annotated with eQTL information. The columns are: Proxy SNP identifier, GWA SNP identifier, GWA trait, Pubmed ID reporting the GWA study, GWA P value, gene symbols of the reported candidate genes, Distance between proxy and GWA SNP, RSquared and DPrime between proxy and GWA SNP, eQTL gene identifier, eQTL gene symbol, eQTL gene type, Genotype effect estimate (beta), eQTL P value, genotype effect estimate in GTEx (beta GTEx), eQTL P value in GTEx, gene identifiers of the reported candidate genes, percentage of samples with RPKM >1, indicator of significant expression (percentage of samples with RPKM >1 at least 5%). (XLSX 89 kb)
Genes (52): TCEA3, KCNH2, SYNPO2L, LIG3, FGFBP2, CHRNB4, PLCL2, ABO, MIA3, PRRX1, WNT8A, ATP1B1, SLC4A4, GFRA3, STX2, SLC12A9, LITAF, ACYP2, FADS2, ACTN4, UFSP1, STARD7, NDRG4, BCL2, FADS1, MRAS, LAPTM4B, NUCKS1, TFPI, CNOT1, NOS1AP, FMO1, YPEL2, DCP1A, SCN10A, ATP2A2, MYOT, LIPA, LRCH1, SYNE2, SIN3A, GNG11, PRKCA, KCND3, NYAP1, CLN8, KLF12, GBF1, ACHE, GNB4, WDR12, SMG6

Column: 13059_2017_1286_MOESM8_ESM.xlsx-gwa-eqtls_txt-eQTL_gene_symbol
Genes (58): LIG3, SRR, MAST4, PSMA4, C1orf226, NSUN6, NME7, ESR2, FADS1, GIGYF1, SETD6, NEIL1, C18orf21, POU5F1, SCN10A, PM20D1, AOC1, VPS29, ATP5MC1, STX2, CAPN12, MYOZ1, ICA1L, CARF, MRAS, FAM13B, UHMK1, SLC4A4, BET1, HLA-B, PRKCA, CSK, FADS2, POFUT4, NOS1AP, RFFL, BCL2, ABO, FMO4, GNG11, NDRG4, LRCH1, PRRX1, TCEA3, TDRD10, FGFBP2, HLA-C, PITX3, ZNF165, LIPA, PDZRN3, MAN2C1, TKT, TFPI, SYNE2, CHRNA5, RAB29, SAP30L

Column: 13059_2017_1286_MOESM8_ESM.xlsx-gwa-eqtls_txt-Reported_gene_ids
Genes (49): LAPTM4B, CHRNB4, LRCH1, BCL2, YPEL2, FADS1, FGFBP2, KCND3, FADS2, GFRA3, SLC12A9, MIA3, STARD7, TCEA3, WDR12, PRKCA, UFSP1, SIN3A, MYOT, NUCKS1, KCNH2, GNG11, SYNE2, LIG3, GNB4, ATP1B1, NOS1AP, ATP2A2, FMO1, WNT8A, ACYP2, SLC4A4, LIPA, SYNPO2L, ACHE, CLN8, GBF1, SMG6, MRAS, LITAF, CNOT1, NDRG4, KLF12, ACTN4, STX2, SCN10A, PLCL2, PRRX1, TFPI

Column: 13059_2017_1286_MOESM7_ESM.xlsx-differential_ASE-EnsemblGeneID; 13059_2017_1286_MOESM7_ESM.xlsx-differential_ASE-GeneSymbol
Caption: ratio larger than 0.10. These sites are located in 132 unique genes (Additional file **7**)  Differences in relative numbers of imbalanced individuals between DCM cases and donors. The table contains information on SNPs with differences in allele-specific expression between DCM patients and donors, including SNP identifier, position, reference and alternative allele, number of heterozygous individuals, individuals with ASE, percentage of individuals with allele-specific expression globally and separately for DCM patients and donors. In addition, the table shows P values for the binomial test for a difference of the percentage of individuals with allele-specific expression between DCM patients and donor samples. The gene in which the SNP is located is identified by Ensembl gene id and gene symbol. The column DCM candidate indicates whether the gene was a DCM candidate based on Additional file 1: Table S6. (XLSX 29 kb)
Genes (64): TYRP1, ABCF2, CRAMP1, TMEM43, CDC42EP4, FRMD3, COX6C, ABLIM1, BTN3A2, SLC8A1, ETS2, ESYT2, FSTL1, FBXO9, CGGBP1, GPR107, HSPB8, IP6K3, ADGRF5, CDC42BPA, TTN, FN3KRP, NEBL, RNF144A, RAB5A, CMTM6, EDEM2, FAF2, MKKS, NEDD4, TMUB2, ARRDC4, VAMP8, RAB21, CTSB, ADH5, NIT2, CLIC5, SCRN1, RABGAP1, PAQR3, ASB8, LIN7C, GALNT10, PFKP, PPARD, IVD, ABRA, DUSP3, ANO5, GLS, FBXO38, SYNPO2L, PKIA, TMEM123, NID1, DUSP6, EMP2, PTGFRN, JPH2, CMYA5, CHLSN, ARHGEF3, DDX23
